Paper: PMC12250754
Source: Rummagene, which extracts columns of genes from supplementary tables. Genes are given as human symbols even where the study used another organism, and not in the table's order.

Column: molecules-30-02882.nxml-Table_3-Compounds
Genes (11): C3, C6, C7, SUPT20H, C9, PLAC8, BBS9, C5, C2, C12orf57, C4A
